Paper: PMC8052978
Gene lists read by software from the paper's tables and supplementary files (Rummagene). Names were converted to human gene symbols, whatever the organism studied; row order is not kept.

Column: peerj-09-11259-s002.xlsx-GSE59102-Gene_symbol_1; peerj-09-11259-s002.xlsx-differential_gene-gene
Caption: Data set and analysis of data sets  Click here for additional data file
Genes (336): ABCA10, ABCA12, ABCA6, ABCA8, ABCA9, ABI3BP, ABLIM1, ABLIM3, ACP3, ADAM12, ADH1B, ADH1C, ADH7, ADTRP, AIF1L, AIM2, ALDH1A1, ALDH3A1, AMOT, ANGPTL1, ANK2, ANKRD35, AOX1, APOD, APOL1, AQP3, ATP13A4, ATP6V0A4, AURKA, BARX2, BCAT1, BLNK, BOC, BST2, BUB1, C12orf75, C1orf116, CAB39L, CCDC80, CD24, CD34, CDC6, CDH3, CDKN3, CDSN, CEACAM1, CEACAM5, CEACAM6, CEACAM7, CENPF, CEP55, CFD, CFH, CGAS, CGNL1, CHRDL1, CHST11, CILP, CKAP2L, CLCA4, CLDN7, CLSPN, CLU, COBL, COL12A1, COL14A1, COL1A1, COL4A1, COL4A2, COL5A2, COL6A3, CRISP3, CRNN, CRTAC1, CSPG4, CTTNBP2, CXCL10, CXCL12, CXCL17, CXCL8, CYBRD1, CYP2C18, CYP2J2, CYP3A5, CYP4B1, CYSLTR1, DCBLD1, DCLK1, DDX60, DDX60L, DEPTOR, DIO2, DLGAP5, DNAH17, DPT, DTL, ECHDC2, ECM1, ECT2, EGFL6, EHF, EMCN, EMP1, ENAH, ENDOU, ENTREP1, EPB41L4A, EPHX2, EPS8L1, EPSTI1, EXO1, EXPH5, F13A1, FADS1, FAM3B, FAM3D, FCHO2, FEZ1, FGD6, FGF10, FMO2, FOXM1, FUT3, FUT6, GABRP, GALNT12, GBP5, GCNT3, GFRA1, GGTA1, GJA1, GPD1L, GPRC5B, GREM2, GSDME, GSTM5, GULP1, HLF, HOXD10, HPGD, HSPB8, IFI30, IFI6, IFIT3, IGF2BP2, IGF2BP3, IGFBP5, IGSF10, IKZF2, IL12RB2, IL1B, IL24, IL36A, ITGA3, ITGA5, ITGAV, ITM2A, JAM2, KAT2B, KIF14, KIF18A, KIF23, KIF4A, KLF7, KLF8, KRT13, KRT15, KRT17, KRT4, LAMA3, LAMB4, LAMC2, LAMP3, LIFR, LIMCH1, LIPH, LMO7, LNX1, LOXL2, LPCAT1, LPIN1, LTBP1, LUM, LYVE1, MAB21L4, MACC1, MAL, MAMDC2, MANSC1, MAOB, MEIS1, MELK, MET, MFAP2, MFAP4, MGLL, MGP, MGST2, MICAL2, MMP1, MMP10, MMP12, MMP13, MMP3, MMP9, MMRN1, MPP7, MUC1, MUC15, MUC20, MYBL2, MYO10, MYO1B, MYO5C, NDC80, NDNF, NDRG2, NEFL, NELL2, NETO2, NFIA, NFIX, NRG1, NUCB2, OAS2, OASL, OGN, OSM, P3H2, PADI1, PAX9, PBX1, PDCD4, PDK4, PDPN, PI15, PI16, PLA2G2A, PLA2G7, PLAC1, PLAGL1, PLAU, PLEK2, PLEKHA7, PLK1, PLP1, PMEPA1, POSTN, PPARG, PPL, PPM1L, PPP1R3C, PPP4R4, PRELP, PRKAA2, PROS1, PRR11, PRSS27, PTGIS, PTHLH, PTN, RAD51AP1, RBP1, RGS4, RMND5B, RRAGD, RSAD2, S100A7A, SAMD5, SASH1, SCEL, SCIN, SCN7A, SCNN1A, SCNN1B, SELENBP1, SEMA3C, SERPINB1, SERPINB11, SERPINE1, SERPINH1, SFRP1, SH3BGRL2, SHCBP1, SHROOM3, SLC16A1, SLC16A6, SLC16A7, SLC26A2, SLC28A3, SLC6A4, SLURP1, SMAGP, SNED1, SNX10, SNX31, SORBS1, SORBS2, SORT1, SPARCL1, SPATA6, SPINK5, SPNS2, SPP1, SRPX, ST6GALNAC1, STRIP2, SUSD4, SYNPO2, TC2N, TCEA3, TCP11L2, TDO2, TENM2, TGFBR3, TMC7, TMEM45A, TMPRSS11B, TMT1A, TNC, TNFAIP3, TNFAIP6, TNFRSF9, TNIP3, TPX2, TREM1, TRIP13, TSPAN6, TTC9, TTK, TXNIP, UBL3, UPK1A, VIT, VSIG10L, ZBTB16

Column: peerj-09-11259-s002.xlsx-GSE107591-Gene_symbol
Caption: Data set and analysis of data sets  Click here for additional data file
Genes (1466): AASS, AATF, ABCA10, ABCA12, ABCA5, ABCA6, ABCA8, ABCA9, ABCB1, ABCC4, ABCD1, ABCD3, ABCG1, ABCG2, ABHD15, ABI3BP, ABL2, ABLIM1, ABLIM3, ABO, ABR, ACACB, ACADM, ACADSB, ACD, ACKR1, ACOT9, ACOX1, ACOX2, ACOX3, ACP3, ACP5, ACVR1C, ACVR2A, ADAM12, ADAM33, ADAM8, ADAMTS12, ADAMTS2, ADAMTS6, ADCY4, ADCY6, ADCYAP1R1, ADGRD1, ADGRE2, ADGRG6, ADH1B, ADH1C, ADH7, ADTRP, AFAP1L2, AFDN, AGRN, AIF1L, AIM2, AKAP12, AKAP9, AKR1A1, ALDH1A1, ALDH3A1, ALDH3A2, ALDH6A1, ALDH9A1, ALS2CL, AMIGO2, AMOT, AMPD2, AMPD3, AMTN, ANGPT2, ANGPTL1, ANK2, ANKRD35, ANO2, ANO4, ANXA11, AOX1, APBA2, APLN, APOBEC3B, APOC1, APOD, APOL1, APOL2, APPL1, AQP3, AQP7, AR, ARB2A, ARHGAP10, ARHGAP20, ARHGAP22, ARHGAP27, ARHGAP32, ARHGAP5, ARHGAP6, ARHGEF10L, ARHGEF26, ARID3B, ARK2N, ARLN, ARPC1B, ARSB, ARSG, ARSJ, ASAH1, ASB8, ASPA, ASPHD2, ATOSA, ATP13A4, ATP1B1, ATP5PB, ATP6V0A4, ATP6V0D2, ATPAF1, AUNIP, AURKA, B4GALT5, BAG1, BAG2, BAGE4, BARX2, BAZ2B, BBS2, BCAS1, BCAT1, BCKDHB, BCL2A1, BCL2L12, BDH2, BEND6, BFSP1, BICD1, BICDL2, BID, BIRC5, BLM, BLNK, BMP2, BMP4, BNIPL, BOC, BORA, BRCA1, BRCA2, BRD9, BRMS1, BST2, BTBD8, BTC, BUB1, BUB1B, C12orf75, C15orf62, C18orf54, C1QTNF6, C1QTNF7, C1orf116, C1orf21, C3orf38, C3orf52, C4orf46, C5AR2, C5orf63, C6orf132, C6orf141, CA13, CA9, CAB39L, CACNA2D3, CACNB4, CALU, CAPN5, CAPNS1, CAPRIN2, CARD16, CASK, CASP14, CASP5, CAST, CASTOR1, CASZ1, CAVIN2, CCDC12, CCDC125, CCDC150, CCDC80, CCDC86, CCL4, CCM2, CCN4, CCNF, CCNG2, CCR8, CD24, CD274, CD276, CD300C, CD34, CD80, CD86, CDC20, CDC25B, CDC25C, CDC42EP3, CDC45, CDC6, CDCA2, CDCA5, CDH11, CDH19, CDH26, CDH3, CDK1, CDK14, CDK18, CDK5RAP1, CDK6, CDKN2AIP, CDKN3, CDSN, CEACAM1, CEACAM5, CEACAM6, CEACAM7, CEACAM8, CEBPB, CENPE, CENPF, CENPI, CENPL, CEP131, CEP152, CEP170, CEP55, CEP72, CERT1, CES1, CES2, CFAP20DC, CFD, CFH, CFHR1, CFLAR, CGAS, CGNL1, CH25H, CHCHD10, CHEK1, CHN1, CHPF2, CHRDL1, CHST11, CHST2, CIB2, CILP, CIMAP2, CIP2A, CIPC, CKAP2, CKAP2L, CLCA4, CLCN7, CLDN11, CLDN7, CLEC3B, CLEC4A, CLEC7A, CLIC4, CLINT1, CLIP2, CLMB, CLN8, CLOCK, CLSPN, CLU, CLYBL, CMPK2, CMSS1, CNGB1, CNN3, CNTFR, COBL, COL10A1, COL11A1, COL12A1, COL14A1, COL16A1, COL1A1, COL27A1, COL2A1, COL3A1, COL4A1, COL4A2, COL4A5, COL4A6, COL5A1, COL5A2, COL6A1, COL6A3, COL7A1, COL8A1, COLGALT1, COX6B2, COX7A1, CPEB3, CPEB4, CPNE3, CPPED1, CPT1C, CPXM1, CRACDL, CRISP3, CRNN, CRTAC1, CRYAB, CRYBG3, CRYL1, CSF2, CSMD2, CSPG4, CTHRC1, CTLA4, CTNS, CTTNBP2, CUL3, CXCL1, CXCL10, CXCL11, CXCL12, CXCL13, CXCL17, CXCL3, CXCL5, CXCL6, CXCL8, CXCL9, CXXC5, CYB5A, CYBRD1, CYP11A1, CYP27B1, CYP27C1, CYP2C18, CYP2C19, CYP2J2, CYP2R1, CYP3A5, CYP4B1, CYP4F12, CYP4F3, CYP4V2, CYSLTR1, DAGLA, DAPK3, DAPL1, DCAF11, DCBLD1, DCBLD2, DCLK1, DCLRE1B, DDAH2, DDIAS, DDX60, DDX60L, DELE1, DEPDC1, DEPDC1B, DEPTOR, DHRS3, DIAPH2, DIAPH3, DIO2, DIPK1A, DIPK2B, DIS3L2, DISP1, DLG2, DLG3, DLGAP5, DLX5, DMAC2L, DMXL1, DNA2, DNAH1, DNAH17, DNMT1, DNMT3B, DOCK3, DOCK9, DOP1A, DOP1B, DPF1, DPT, DRAM1, DSCAM, DSCC1, DSE, DTL, DUSP10, DUSP5, E2F3, E2F7, ECHDC2, ECHS1, ECM1, ECT2, EDNRB, EEIG1, EFHD1, EFNB1, EGFL6, EHF, EIF2AK2, EIF3F, EIF4E3, EIF5A2, ELF3, ELMO2, ELOVL6, EMC3, EMCN, EME1, EMP1, EMP2, ENAH, ENDOU, ENO2, ENTPD7, ENTREP1, EPB41L1, EPB41L3, EPB41L4A, EPB41L4B, EPHB2, EPHX1, EPHX2, EPN2, EPPK1, EPS8, EPS8L1, EPS8L2, EPSTI1, ERBB3, ERCC6L, ESCO2, ESM1, ESYT3, ETFDH, ETFRF1, ETNK2, EVA1A, EVA1C, EVPL, EXO1, EXOC1, EXPH5, EXTL3, EYA2, EZH1, F10, F13A1, FADD, FADS1, FADS2, FAIM2, FAM107A, FAM135A, FAM13C, FAM149B1, FAM219A, FAM219B, FAM221A, FAM3B, FAM3D, FAM89A, FANCA, FAP, FAR1, FAT1, FAXDC2, FBLIM1, FBLN1, FBLN5, FBN2, FBXO34, FBXO45, FBXW11, FBXW4, FCER1A, FCGR2A, FCHO2, FEZ1, FGD4, FGD5, FGD6, FGF10, FGF14, FGL2, FHOD1, FIBIN, FIG4, FJX1, FKBP14, FLNA, FMNL2, FMNL3, FMO2, FNDC3B, FNDC4, FOXA1, FOXM1, FOXN2, FOXO4, FREM1, FRMD3, FRMD4B, FSCN1, FSTL3, FURIN, FUT3, FUT6, FYCO1, GABPB2, GABRP, GALNS, GALNT12, GALNT16, GALNT18, GALNT6, GAS7, GATD3, GATM, GBE1, GBP5, GBP6, GCNT3, GDPD3, GFRA1, GGT6, GGTA1, GIMAP7, GINS1, GINS4, GJA1, GJC1, GMDS, GMNN, GNA12, GNA14, GNAL, GNB5, GNG11, GNLY, GOLGA4, GOLGA7B, GOLPH3L, GOT1, GPAT3, GPC3, GPD1L, GPR132, GPR156, GPR161, GPR176, GPR39, GPRC5B, GPT2, GRAMD1A, GRAMD1C, GRAMD2B, GREM1, GREM2, GRIA3, GRK3, GSDME, GSN, GSTM4, GSTM5, GTSE1, GULP1, GYS2, GZF1, H2AC14, H2AC17, H2BC11, H2BC17, H2BC5, H3C10, H3C8, HAP1, HAPLN3, HASPIN, HAUS6, HAUS8, HAVCR2, HBP1, HDHD2, HDIP1, HEBP2, HECTD1, HECTD4, HELZ2, HENMT1, HEPHL1, HERC5, HES1, HIBCH, HIPK2, HJURP, HLF, HMGN5, HMMR, HNMT, HOMER3, HOPX, HOXB7, HOXC13, HOXC5, HOXD10, HOXD11, HPCAL1, HPGD, HROB, HSD17B4, HSD17B6, HSPB6, HSPB8, HTR7, HYKK, IBSP, ICAM1, ICOS, ID4, IDNK, IFI30, IFI35, IFI6, IFIH1, IFIT3, IGF2BP2, IGF2BP3, IGFBP3, IGFBP5, IGSF10, IKBIP, IKZF2, IL11, IL12RB2, IL17RC, IL17RD, IL1B, IL21R, IL22RA2, IL24, IL34, IL36A, IL6ST, IL7R, IMPDH1, IMPDH2, INF2, INSYN1, IQCN, IQGAP3, ISG15, ISOC1, ITGA3, ITGA5, ITGA9, ITGAV, ITGAX, ITGB4, ITM2A, ITPR2, ITPR3, JAM2, KALRN, KANSL1L, KAT2B, KAT6B, KAZN, KCNAB2, KCNMB3, KCNT2, KCTD20, KCTD3, KCTD6, KIAA0232, KIAA1549L, KIF13B, KIF14, KIF18A, KIF18B, KIF1C, KIF20A, KIF20B, KIF23, KIF26B, KIF2C, KIF3C, KIF4A, KLF7, KLF8, KLHDC1, KLHL5, KLK11, KNL1, KNSTRN, KNTC1, KRT13, KRT15, KRT17, KRT4, KRT75, KRT78, KRTAP5-7, KYAT3, KYNU, LAMA2, LAMA3, LAMB4, LAMC1, LAMC2, LAMP3, LDB2, LDOC1, LEMD1, LETM2, LGALS3, LGI1, LGI3, LHFPL2, LIFR, LIMCH1, LIMK1, LIPG, LIPH, LMBR1L, LMBRD1, LMO4, LMO7, LMOD1, LNX1, LONRF1, LOX, LOXL2, LPAR1, LPAR6, LPCAT1, LPIN1, LRP12, LRRC8D, LRRFIP2, LRRK2, LRRN4CL, LSM10, LTBP1, LTBP4, LUM, LYPD1, LYVE1, MAB21L1, MAB21L4, MACC1, MACF1, MAD2L1, MAD2L2, MAGI1, MAGI3, MAL, MAMDC2, MAML3, MAN1C1, MANSC1, MAOA, MAOB, MAP3K1, MAP3K14, MAP4K2, MAPT, MB21D2, MBNL3, MBOAT1, MBP, MCAM, MCF2L, MCM10, MCM2, MCM7, MED10, MED7, MEIS1, MELK, MET, METTL24, METTL25, MFAP2, MFAP4, MFHAS1, MFSD12, MFSD6, MGLL, MGP, MGST2, MICAL2, MICB, MINDY1, MINPP1, MIOS, MITF, MKNK2, MMD, MMP1, MMP10, MMP11, MMP12, MMP13, MMP14, MMP19, MMP3, MMP9, MMRN1, MMS22L, MMUT, MND1, MON2, MORC2, MPC1, MPP7, MRGBP, MRPS23, MRPS25, MRTFB, MSC, MSH6, MSN, MSRA, MSX2, MTBP, MTCL1, MTERF3, MTFR1L, MTFR2, MTHFD1L, MTMR10, MTMR8, MTRES1, MUC1, MUC15, MUC20, MUC21, MYBL2, MYH14, MYO10, MYO15B, MYO1B, MYO5A, MYO5B, MYO5C, MZF1, N4BP2L2, NAAA, NAGK, NAV1, NBEAL2, NCAPG2, NCAPH, NCEH1, NCF2, NCOA1, NCOA2, NCS1, NDC80, NDE1, NDNF, NDRG2, NEBL, NEDD1, NEFL, NEK2, NELL2, NETO2, NFE2L2, NFIA, NFIC, NFIX, NHERF1, NID1, NID2, NIPA1, NIPAL2, NISCH, NLRC5, NOCT, NOP53, NPHP4, NR2F1, NR2F2, NR3C2, NRBF2, NREP, NRG1, NRIP3, NRM, NRN1, NRSN2, NSUN5, NTN4, NTRK3, NUCB2, NUDCD1, NUDT1, NXN, NXPH4, NYNRIN, OAS2, OAS3, OASL, OCIAD2, OGFRL1, OGN, OIP5, OLFML1, OLR1, OR2AT4, ORC1, ORC6, OSM, OXR1, P2RY14, P3H1, P3H2, P3H4, P4HA2, P4HTM, PACC1, PACRGL, PADI1, PAFAH2, PAG1, PANX1, PAQR8, PARD3, PARD3B, PARP12, PATJ, PAX1, PAX9, PBX1, PCBD2, PCCA, PCDH1, PCF11, PCGF1, PCM1, PCSK1, PCYOX1, PDCD1LG2, PDCD4, PDE12, PDE1A, PDE2A, PDE4B, PDE6A, PDGFA, PDHB, PDK4, PDPN, PGAP3, PGD, PGM5, PGS1, PHACTR2, PHACTR4, PHC1, PHLPP2, PHYHD1, PI15, PI16, PID1, PIGN, PIK3CD, PIK3R1, PITX1, PJA1, PKHD1L1, PKMYT1, PLA2G2A, PLA2G7, PLAAT1, PLAC1, PLAC9, PLAGL1, PLAU, PLBD2, PLCXD2, PLEK2, PLEKHA5, PLEKHA6, PLEKHA7, PLEKHG2, PLEKHG6, PLEKHM1, PLK1, PLLP, PLOD1, PLOD3, PLP1, PLPP1, PLPP3, PLPP4, PLSCR4, PLXNA1, PLXNA2, PMEPA1, PMFBP1, PML, PMM1, PNPLA3, PODN, POGLUT2, POLD1, POLQ, POSTN, PPARG, PPL, PPM1L, PPP1R14C, PPP1R3C, PPP2R2A, PPP2R5A, PPP4R4, PRAME, PRDM5, PRELP, PREX2, PRIM2, PRKAA2, PROS1, PRPS1, PRR11, PRR5L, PRSS27, PSCA, PSMC3IP, PSMD2, PTCH2, PTGIS, PTGR3, PTHLH, PTK6, PTK7, PTN, PTPN2, PTPRK, PTRH1, PXDN, PYROXD1, QSOX2, RAB11FIP1, RAB23, RAB25, RAB32, RAB5B, RAD51, RAD51AP1, RAD54L, RAET1E, RAI14, RALGAPA1, RALGAPA2, RALGPS1, RANBP9, RASGEF1A, RASL11A, RAVER2, RBM47, RBM5, RBM8A, RBMS3, RBP1, RBP7, RBPMS, RCAN2, RDH16, RECK, REEP6, RELCH, RELN, RELT, RFC3, RFC4, RFC5, RGMA, RGS20, RGS4, RIGI, RIMS2, RIPK2, RMND5A, RMND5B, RNASE10, RNF141, RNF146, RNF170, RNF180, RNF2, ROR1, RORA, RORC, RPL15, RPL39L, RRAGD, RREB1, RSAD2, RSPO1, RTL5, RUFY1, RUFY3, RUNX1T1, S100A7A, SAMD5, SAMSN1, SASH1, SASS6, SCARA3, SCARA5, SCEL, SCG5, SCIN, SCN7A, SCN8A, SCNN1A, SCNN1B, SCP2, SCRN1, SDK2, SECISBP2L, SELENBP1, SELENOK, SELP, SEMA3C, SEMA3G, SEMA4D, SEMA7A, SERPINB1, SERPINB11, SERPINB6, SERPINE1, SERPINE2, SERPINH1, SESN1, SETMAR, SFRP1, SFXN5, SGIP1, SGPP1, SGSM2, SGTB, SH2D2A, SH2D4A, SH2D5, SH3BGRL2, SH3D19, SH3GLB1, SHCBP1, SHE, SHMT1, SHOC1, SHOX2, SHROOM3, SHROOM4, SIAE, SIM2, SIRPA, SKA1, SKA3, SKIL, SLAMF8, SLC15A3, SLC16A1, SLC16A10, SLC16A6, SLC16A7, SLC24A2, SLC25A22, SLC25A23, SLC26A2, SLC26A6, SLC27A6, SLC28A3, SLC2A6, SLC35C1, SLC37A1, SLC38A12, SLC38A5, SLC39A14, SLC39A6, SLC44A3, SLC47A2, SLC4A2, SLC4A3, SLC52A2, SLC5A12, SLC6A4, SLC7A2, SLC7A7, SLC9A7, SLC9A8, SLC9A9, SLCO1A2, SLIT2, SLIT3, SLK, SLURP1, SMAD7, SMAGP, SMC2, SMDT1, SMIM5, SMOX, SMPD2, SMTN, SNAPC1, SNAPC2, SNCA, SNED1, SNTG2, SNX10, SNX31, SNX9, SOCS1, SOCS6, SORBS1, SORBS2, SORBS3, SORCS1, SORT1, SPAG16, SPAG5, SPARCL1, SPATA6, SPATS2, SPINK5, SPIRE1, SPNS2, SPP1, SPRR3, SPRY2, SPRY4, SPTSSB, SREK1, SRPX, SSBP2, ST3GAL2, ST3GAL4, ST6GALNAC1, STAM2, STARD3NL, STARD4, STC2, STEAP1B, STIL, STK17A, STK3, STK39, STN1, STOX2, STRADB, STRBP, STRIP2, STX1A, STX2, SUCLG2, SUGCT, SUMF1, SUOX, SUSD4, SUV39H1, SVIP, SYNE1, SYNE3, SYNGR1, SYNPO2, SYT1, SYTL1, SYTL4, TACC1, TACC3, TACR1, TACSTD2, TADA2B, TAP1, TC2N, TCAIM, TCEA3, TCEAL9, TCIRG1, TCP11L2, TDO2, TDRD3, TEAD2, TEC, TEK, TENM2, TENM3, TGFB1, TGFBR3, TGIF1, TGM3, THSD4, THSD7A, THY1, TIGIT, TIMELESS, TIMP4, TJP1, TJP3, TK1, TLE5, TLR2, TLR3, TLR5, TM7SF2, TMC7, TMEM100, TMEM109, TMEM120A, TMEM132A, TMEM132C, TMEM138, TMEM184A, TMEM220, TMEM254, TMEM45A, TMEM50B, TMEM80, TMPRSS11A, TMPRSS11B, TMT1A, TMTC2, TNC, TNFAIP3, TNFAIP6, TNFRSF11B, TNFRSF9, TNFSF11, TNIP3, TNS1, TNS2, TOM1, TOM1L2, TP53INP2, TPBG, TPCN1, TPRG1, TPX2, TRAF1, TRAF6, TRAK1, TRAM2, TREM1, TREM2, TRIO, TRIOBP, TRIP10, TRIP13, TRMT44, TRMT9B, TRPC6, TRPS1, TRPV3, TSEN2, TSPAN15, TSPAN6, TSPAN7, TST, TTC22, TTC9, TTI1, TTK, TTYH3, TUBE1, TXNIP, TYMP, TYW2, UACA, UBASH3B, UBE2C, UBE2D4, UBE2L6, UBE2S, UBE2T, UBL3, UBN2, UCN2, UGP2, UHRF1, ULK3, UNC119, UNC13B, UPK1A, USB1, USP18, USP19, USP46, USP53, USP54, USP6NL, UTRN, VAC14, VAV2, VIT, VPS13D, VPS52, VSIG1, VSIG10L, VSIG2, WDHD1, WDR26, WDR54, WDR76, WFDC5, WLS, WNK4, WNT2, WNT7B, WRAP73, XCL1, XPA, XPR1, XRCC2, XRCC4, YEATS2, ZBTB16, ZBTB20, ZBTB7C, ZC3H6, ZFAND2B, ZFP3, ZFP62, ZNF114, ZNF256, ZNF273, ZNF281, ZNF319, ZNF350, ZNF383, ZNF385D, ZNF420, ZNF423, ZNF470, ZNF493, ZNF555, ZNF622, ZNF626, ZNF662, ZNF682, ZNF707, ZNF790, ZNF823, ZNF844, ZNRF1, ZSCAN18

Column: peerj-09-11259-s002.xlsx-differential_gene_of_GSE107591-Gene_symbol
Caption: Data set and analysis of data sets  Click here for additional data file
Genes (401): ABCA10, ABCA12, ABCA6, ABCA8, ABCA9, ABI3BP, ABLIM1, ABLIM3, ACACB, ACP3, ACVR2A, ADAM12, ADAMTS12, ADH1B, ADH1C, ADH7, ADTRP, AIF1L, AIM2, ALDH1A1, ALDH3A1, ALDH3A2, AMOT, AMTN, ANGPT2, ANGPTL1, ANK2, ANKRD35, AOX1, APOD, APOL1, AQP3, ATP13A4, ATP6V0A4, AURKA, BARX2, BCAT1, BLNK, BNIPL, BOC, BST2, BUB1, C12orf75, C1orf116, CAB39L, CASP14, CCDC80, CD24, CD34, CD80, CDC6, CDH3, CDK14, CDKN3, CDSN, CEACAM1, CEACAM5, CEACAM6, CEACAM7, CENPF, CEP55, CES1, CES2, CFD, CFH, CGAS, CGNL1, CHRDL1, CHST11, CILP, CKAP2L, CLCA4, CLDN7, CLSPN, CLU, COBL, COL12A1, COL14A1, COL1A1, COL3A1, COL4A1, COL4A2, COL5A2, COL6A3, CRISP3, CRNN, CRTAC1, CRYAB, CSPG4, CTTNBP2, CXCL1, CXCL10, CXCL12, CXCL13, CXCL17, CXCL8, CXCL9, CYBRD1, CYP27C1, CYP2C18, CYP2J2, CYP3A5, CYP4B1, CYP4F12, CYSLTR1, DAPL1, DCBLD1, DCLK1, DDX60, DDX60L, DEPTOR, DIO2, DLGAP5, DNAH17, DPT, DTL, ECHDC2, ECM1, ECT2, EGFL6, EHF, EMCN, EMP1, ENAH, ENDOU, ENTREP1, EPB41L4A, EPHX1, EPHX2, EPS8L1, EPSTI1, ESM1, ETNK2, EXO1, EXPH5, F13A1, FADS1, FADS2, FAM3B, FAM3D, FAP, FCGR2A, FCHO2, FEZ1, FGD6, FGF10, FMO2, FOXM1, FUT3, FUT6, GABRP, GALNT12, GALNT6, GATM, GBP5, GBP6, GCNT3, GFRA1, GGTA1, GJA1, GPC3, GPD1L, GPR39, GPRC5B, GREM1, GREM2, GSDME, GSTM5, GULP1, HEPHL1, HLF, HOPX, HOXD10, HPGD, HSPB6, HSPB8, IFI30, IFI6, IFIT3, IGF2BP2, IGF2BP3, IGFBP5, IGSF10, IKZF2, IL12RB2, IL1B, IL24, IL36A, IL7R, ITGA3, ITGA5, ITGAV, ITM2A, JAM2, KAT2B, KCNT2, KIF14, KIF18A, KIF23, KIF4A, KLF7, KLF8, KRT13, KRT15, KRT17, KRT4, KRT75, KRT78, KYNU, LAMA3, LAMB4, LAMC2, LAMP3, LIFR, LIMCH1, LIPH, LMO7, LNX1, LOX, LOXL2, LPCAT1, LPIN1, LTBP1, LUM, LYVE1, MAB21L4, MACC1, MAL, MAMDC2, MAML3, MANSC1, MAOB, MEIS1, MELK, MET, MFAP2, MFAP4, MGLL, MGP, MGST2, MICAL2, MMP1, MMP10, MMP12, MMP13, MMP19, MMP3, MMP9, MMRN1, MPP7, MUC1, MUC15, MUC20, MUC21, MYBL2, MYO10, MYO1B, MYO5C, NDC80, NDNF, NDRG2, NEFL, NELL2, NETO2, NFIA, NFIX, NRG1, NUCB2, OAS2, OASL, OGN, OLR1, OSM, P3H2, PADI1, PAX9, PBX1, PDCD4, PDK4, PDPN, PGD, PI15, PI16, PLA2G2A, PLA2G7, PLAC1, PLAGL1, PLAU, PLEK2, PLEKHA7, PLK1, PLP1, PMEPA1, POGLUT2, POSTN, PPARG, PPL, PPM1L, PPP1R3C, PPP4R4, PRELP, PRKAA2, PROS1, PRR11, PRSS27, PTCH2, PTGIS, PTHLH, PTN, PXDN, RAB25, RAD51AP1, RAET1E, RAI14, RBP1, RGS4, RMND5B, RRAGD, RSAD2, S100A7A, SAMD5, SASH1, SCEL, SCIN, SCN7A, SCNN1A, SCNN1B, SELENBP1, SEMA3C, SERPINB1, SERPINB11, SERPINE1, SERPINE2, SERPINH1, SFRP1, SH3BGRL2, SHCBP1, SHROOM3, SLC16A1, SLC16A6, SLC16A7, SLC26A2, SLC28A3, SLC38A5, SLC6A4, SLC7A2, SLURP1, SMAGP, SNED1, SNX10, SNX31, SORBS1, SORBS2, SORT1, SPARCL1, SPATA6, SPINK5, SPNS2, SPP1, SPRR3, SRPX, SSBP2, ST6GALNAC1, STRIP2, SUSD4, SYNPO2, TC2N, TCEA3, TCP11L2, TDO2, TENM2, TGFBR3, TGM3, THY1, TMC7, TMEM45A, TMPRSS11A, TMPRSS11B, TMT1A, TNC, TNFAIP3, TNFAIP6, TNFRSF9, TNIP3, TPRG1, TPX2, TREM1, TRIP13, TSPAN6, TSPAN7, TTC22, TTC9, TTK, TXNIP, UBL3, UPK1A, VAV2, VIT, VSIG10L, ZBTB16, ZBTB7C

Column: peerj-09-11259-s002.xlsx-differential_gene-9_hub_genes; peerj-09-11259-s002.xlsx-differential_gene-Unnamed_5
Caption: Data set and analysis of data sets  Click here for additional data file
Genes (9): COL1A1, CXCL8, MMP1, MMP13, MMP3, MMP9, OSM, SERPINE1, SPP1

Column: peerj-09-11259-s002.xlsx-differential_gene-moudel_genes
Caption: Data set and analysis of data sets  Click here for additional data file
Genes (9): AURKA, BUB1, CEP55, CKAP2L, KIF14, KIF18A, NDC80, PRR11, SHCBP1
